Paper: PMC5635648
Source: Rummagene, which extracts columns of genes from supplementary tables. Genes are given as human symbols even where the study used another organism, and not in the table's order.

Column: CG-18-430.nxml--Unnamed_1
Caption: **3**  Comparative distribution of genotype frequencies of gene polymorphisms associated with obesity, vascular/cardiovascular risk, and neurodegeneration in our study and other European populations [48, 49]GeneA2MACEAGT-174AGT-235APOC3IL1BIL6-174IL6-573LPLPSEN1
Genes (14): APOE, ACE, NOS3, F5, PSEN1, IL6R, APOB, TNF, CETP, APOC3, IL1B, A2M, F2, LPL

Column: CG-18-430.nxml--Unnamed_0
Genes (6): A2M, ACE, PSEN1, LPL, IL1B, APOC3
